Source: Rummagene, which extracts columns of genes from supplementary tables. Genes are given as human symbols even where the study used another organism, and not in the table's order.

Genes (7): ATP5PF, F2, F3, F5, F7, F8, F9
Column: 132_2021_Article_4088.nxml--ICD-10-Kode; 132_2021_Article_4088.nxml--Diagnose
Caption: seit 2009 stetig an, mit einer Zunahme von 42,1 % von 2846 Fälle auf 404**3**F0F1F2F3F4F5F6F7F8F9

Paper: PMC7942820
